Paper: PMC3107380
Gene lists read by software from the paper's tables and supplementary files (Rummagene). Names were converted to human gene symbols, whatever the organism studied; row order is not kept.

Column: v1.xml-Table_I-Subject; v1.xml-Table_VI-Subject
Genes (6): C2, C3, C4A, C5, C6, C7
